Source: Rummagene, which extracts columns of genes from supplementary tables. Genes are given as human symbols even where the study used another organism, and not in the table's order.

Genes (14): GADD45A HEY1 NFYA GABPA HNRNPU ZEB1 CTCF CBX7 YBX1 PBX3 YY1 PCBP2 E2F4 EZH2
Column: cancers-15-03433.pdf-3-Molecular_Function

Paper: PMC10340227
